Paper: PMC12871985
Gene lists read by software from the paper's tables and supplementary files (Rummagene). Names were converted to human gene symbols, whatever the organism studied; row order is not kept.

Column: pone.0339210.s009.xlsx-TOP-1-CellCycle-Unnamed_2; pone.0339210.s009.xlsx-TOP-1-CellCycle-Unnamed_4
Genes (815): PPP2R5C TERF2 NR2C2 HECA CHEK1 OFD1 SUV39H2 ECT2 POC1B CEP76 CCNG1 ATRX EXOC5 PTPRK SKIL ZW10 NUF2 EME1 FOXM1 PRDM5 TIPRL MND1 PLRG1 CIT MAPK4 TDRKH NFIX GOLGA8N PUM2 PPP1R12A PDE3A TRRAP MCM5 KIFC1 CTC1 PBK GOLGA8J PRKACB ZNF318 CCNE2 ZNF16 PRR11 PHIP MBIP TAOK3 CDC5L ABRAXAS2 ARID1B SIK1 PCNT ANAPC16 ZNF365 CDKL1 BROX RIF1 ANXA1 PKD2 TOP2B TAOK1 RPS6KA3 LEMD3 TCIM BRME1 ROCK1 E2F6 MAP10 SPDL1 MTBP PUM1 ANKFN1 TUBGCP3 OIP5 TUBGCP4 CDC23 PCNA KAT7 CCNF DSN1 CALM2 ACTR2 BIRC6 WDR76 HBP1 CCND3 CCNT1 TET2 CDC25C CASP2 CALM1 IQGAP1 MAPRE2 CEP97 ITGB3BP SLF2 HAUS2 CCNB2 STARD13 BRIP1 PPP2CB TTBK1 TUBA1B EPS8 BUB3 TUBB TTI1 MCTS1 LATS2 KAT14 CENPF KLHL9 YEATS4 CHTF8 INSR SEH1L CDCA5 PMS2 BAZ1B RINT1 CEP68 CCPG1 IPO7 INCENP LIG3 INO80 FOXN3 ZFY INTS7 MRE11 IQGAP3 SPDYE1 THAP1 TAF2 RALB PPP6C CLTC ANXA11 MAPK14 RB1CC1 CENPH DLG1 CGRRF1 USP28 SFPQ SPIRE1 PIWIL4 CTDSP2 RHOB ARF6 PBX1 STRADA MAPK1IP1L EP400 SETD2 IGF1R RPRD1B MKI67 NKX3-1 DNA2 HJURP CEP152 PPM1A TTL NFATC1 SYCP3 SEPTIN11 ZNF268 CDC25A PROX1 FNTA LRRCC1 KNL1 CDC14A PHACTR4 WAC NFRKB ING3 CEP44 PRNP BCL2 MSH5 PPM1D PTEN WDHD1 HAUS3 PGGT1B RGS2 FGFR2 ERCC6 PPP1R7 CEP135 APPL2 CSNK2A3 NCAPD2 USP9X AHR PRPF40A C2CD3 CDK13 RHOU RNF103-CHMP3 WTAP ETS1 PPP1CB SMARCAD1 RAD51 KIF3A CDC14C TTK BUB1 STAG2 ADAM17 XRCC2 PLSCR1 IKZF1 CDK12 MET CEP192 DCAF13 BMAL1 RIOK3 CCAR1 CDC14B KIF14 KIF23 LATS1 MCM4 TOP2A PCNP RMI2 PHF8 GOLGA8K PARD3 ECD ANK3 CENPE RPA1 TMOD3 STXBP4 MCM3 RBL2 APC USP33 PRKCA STARD9 USP37 CLASP1 ATM EXOC8 NIPBL NEK2 SIN3A PSMG2 BRCA2 EXOC4 CREBBP HERC5 MAPK6 SKA1 TEX15 PAGR1 UHMK1 WRN DDX3X FGFR1 MCM6 TENT4B CDKN3 RMI1 SMARCA2 CDK17 NRAS CDC27 MSX2 E2F8 HPGD SMC4 RAD50 PTCH1 USP22 TPD52L1 TRIP13 FIGN USP8 NSL1 GNAI1 GAS2 USP16 POLA1 FEM1B CPSF3 KIAA0753 PLK4 EP300 SENP6 SPC25 GOLGA8B GIGYF2 STAG1 PARD6B CDK1 YWHAQ HECW2 BRCA1 ZNF703 MAPK8 ERRFI1 GOLGA8M CDKN2C GSK3B MEIOC DLGAP5 LIN54 BLM RRM2 APBB2 CDK5R1 BCL2L11 DICER1 TUBE1 KNSTRN CUL2 CKAP2 TTC28 PPP2CA GTSE1 GINS1 CCSAP PPP1CC XPO1 SFRP1 APBB3 CDC6 DR1 DBF4 CDKN1C USP47 RRM1 TNKS MCM2 TXLNG AZI2 PKN2 RAD18 LIG1 NFIA CCNL1 CCNT2 NAE1 CDK2 DPF3 MLH1 CHMP2B SSX2IP EHHADH CETN2 WASHC5 MDC1 CEP85 RAD51D GATA3 CDKN1B WAPL FANCA AXIN2 BUB1B ACTR8 ARID2 ANAPC10 FOXA1 RAD17 PPP2R2D FOXJ3 TPX2 TLK1 LEF1 SMC5 ACVR1 ARID1A KIF15 PAFAH1B1 CEP55 CTNNB1 PIMREG CLASP2 ABRAXAS1 SLF1 POC5 ANAPC4 UIMC1 ORC4 HNRNPU CCNB1 HAUS6 NEK7 TIPIN CACNB4 TRIM37 BARD1 RAD54B NDP SPICE1 FANCD2 XIAP PRKDC NCAPG2 CENPQ CKAP5 MARVELD1 SRPK1 SRPK2 ESCO1 PPP3CA SLFN11 PDCD6IP MAPK1 NCAPD3 CKS1B RFWD3 MDM4 PIAS1 PDS5B NUDT15 LSM14A SDCBP PKP4 FOXC1 RAB6C SETDB2 CUL5 BMP7 SPATA17 CUL3 NCAPH CDK19 DSCC1 HMGB1 UTP14C CEP250 PBRM1 NUP214 NCOR1 SGO1 TOM1L1 SUGT1 KLF11 PIK3R4 MN1 NFIB CDCA8 SMC2 ATR RACGAP1 PNPT1 CDKL2 TOP1 PRC1 CCNI TACC1 PTPN11 TOPBP1 HACE1 SAXO6 TICRR NDC1 EFHC1 SLFN12 GNAI3 ACTL6A AZIN1 SMARCE1 RBBP4 TXNIP NAA50 MYO19 NR2F2 CEP63 MCM8 CDK14 CYLD MSH2 SGO2 CCNY SASS6 BABAM2 SMC1A KCNN4 CHMP1B MYB BIRC5 RPS6KA2 MX2 KMT2E ATAD5 INTS13 PTP4A1 ANKRD31 INS-IGF2 GEN1 FBXO5 UFL1 SYCP2 ZZZ3 SPAG5 CENPL ERCC6L CASP8AP2 CNTLN KIF4A ZNF655 TP53INP1 STOX1 TCF19 CUL4A ZNF207 BCL7A SIRT1 TOP3A APPL1 TAF1 RBL1 PPP1R13B CEP120 AHCTF1 MDM2 E2F2 CENPN WASL BRCC3 GOLGA8A MAPRE1 ANLN TFDP1 IGF2 MAD2L1 MAP9 RPA3 SDE2 JADE3 JADE2 OVOL1 VPS4B SEPTIN10 RMDN1 NR3C1 KNTC1 PPP1R10 CCP110 WNT5A UCHL5 GOLGA8H ZFP36L2 SMC3 KHDRBS1 RHEB MCMDC2 KATNA1 CENPC DYNLT3 CTCF MBTPS2 RNF2 NCAPG CD2AP CSNK1A1 MNS1 MCMBP ASAH2 HIPK2 RASA1 UBR2 EZH2 KANK2 ZFYVE26 FANCI TBX3 RBM7 HELLS SON EDN3 DMC1 HUS1 SACK1D SHOC1 PDE4DIP MED1 SPECC1L RAD21 POGZ KIF20A SPRY1 MIS12 CEP295 ASPM VRK1 CENPI AGO4 CYP27B1 RAD1 NASP FBXO43 OSGIN2 PIBF1 KIF2C ANAPC13 ZBED3 UHRF1 RNF20 ZWILCH IPO5 CDK5RAP2 BTG1 SPAST HTT BORA CHMP3 BIN1 SKA3 MLF1 WNK1 NAT10 LRP6 ESPL1 YEATS2 DUSP1 CCNG2 PTK6 CSPP1 TGFA NEK4 DYNC1H1 BNIP2 DIAPH3 YTHDC2 EML4 TIMELESS ETAA1 PDS5A XRN1 HAUS1 THAP5 MLH3 IQGAP2 HASPIN ERCC4 CLSPN ORC1 DCLRE1A MEIS2 ROCK2 FBXO4 CPAP RTTN FHL1 POLE CLOCK MYH10 NIN LIN9 NPM1 UBE2A NPAT CHAF1B CEP126 GMNN KIF11 ACTR5 SUV39H1 RNASEH2B SKP2 NEK1 EPC2 SYF2 UBXN2B CUL1 SEPTIN4 CABLES1 CLIP1 ASNS SMC6 C9orf78 EXOC1 CCNA2 CDC73 INIP CCDC102B PRKCE MIS18BP1 HHEX RHNO1 ATF2 NBN TGFB2 RIOK2 SMARCA5 SMPD3 EGFR SKA2 PCM1 NUP43 TERF1 PRKCB FIRRM STX2 GOLGA8O KIF18A SUSD2 DTL CDC7 SMARCC1 INO80D EXO1 MBTD1 TP73 NEDD1 MEAF6 MYBL1 UHRF2 ITGB1 RB1 ZMPSTE24 CTDSPL SCAND3 KIF3B RBBP8 NDC80 CRY1 ZWINT CHAMP1 ARL8B DMTF1 REDIC1 MCM7 MARF1 BRD7 ANKRD17 PAXIP1 MELK CENPK STIL HAUS4 STMN1 RAD51B ZCWPW1 EXOC6 MAP2K6 EIF4G3 PLEC MAP3K20 RRM2B BIRC2 ALMS1 KIF20B ANGEL2 EPC1 TPR NUSAP1 CDCA2 RCBTB1 DDIAS RAD51AP1 TADA2A TGFBR1 WEE1 PARD3B TLK2 OR2A4 PABIR1 KLHL42 PKHD1 SPIN1 RDX CNTRL TUBGCP5 CLGN PER2 LSM11 CENPU ANAPC1 ZBTB49 RPA2 SYCE2 PRP4K EPM2A FIGNL1 CCNB3 CUL4B GPSM2 HSF2BP MTUS1 EIF4G2 ABCB1 PLAGL1 NEK9 MASTL TRIM36 MSH6 MZT1 LMNB1 REEP3 ESCO2 ARPP19 KIF2A RAD54L SEPTIN7 FZD3 TENT4A PTPN3 DSTN MTCL2 CAPN3 BCL6 E2F7 DYNC1LI1 FANCM PMP22
